Gene lists read by software from the paper's tables and supplementary files (Rummagene). Names were converted to human gene symbols, whatever the organism studied; row order is not kept.

Genes (5): G6PD GPX1 GSR CAT GSS
Column: 10020_2026_1575_MOESM1_ESM.pdf-2-Gene

Paper: PMC13663302
